Paper: PMC6695406
Source: Rummagene, which extracts columns of genes from supplementary tables. Genes are given as human symbols even where the study used another organism, and not in the table's order.

Column: 41598_2019_Article_47798.nxml--Gene
Caption: When ranked by degree (number of connecting edges) (Table **6**)  High Degree (>30) Genes in Remote Sensing and Signaling NetworkCoreCYP4A11SLC2A2EHHADHCYP2C9CYP2E1ADH4ACSM5ADH6SLC22A1CYP1A2UGT2B4HSD17B6FMO3HAO2GLYATALDH1L1AGXT2ALDOBSLC17A1HSD11B1SLC22A8SLC17A3ADH1AAKR1D1DAODMGDHALDH8A1PON1CYP8B1CATSLC10A1DPYSBAATAGXTABCC2ALDH6A1SLCO1B1SLC22A2SLC12A3BHMTSLC13A3CYP27A1SLC22A6APOA2SLC3A1FMO1NR1I3NAT2SLC34A1MAT1ASLC6A13SLC38A4SERPINA7SLC27A5
Genes (54): ABCC2, ACSM5, ADH1A, ADH4, ADH6, AGXT, AGXT2, AKR1D1, ALDH1L1, ALDH6A1, ALDH8A1, ALDOB, APOA2, BAAT, BHMT, CAT, CYP1A2, CYP27A1, CYP2C9, CYP2E1, CYP4A11, CYP8B1, DAO, DMGDH, DPYS, EHHADH, FMO1, FMO3, GLYAT, HAO2, HSD11B1, HSD17B6, MAT1A, NAT2, NR1I3, PON1, SERPINA7, SLC10A1, SLC12A3, SLC13A3, SLC17A1, SLC17A3, SLC22A1, SLC22A2, SLC22A6, SLC22A8, SLC27A5, SLC2A2, SLC34A1, SLC38A4, SLC3A1, SLC6A13, SLCO1B1, UGT2B4
